Paper: PMC10336129
Source: Rummagene, which extracts columns of genes from supplementary tables. Genes are given as human symbols even where the study used another organism, and not in the table's order.

Column: 41598_2023_Article_38197.pdf-0-Type
Genes (8): CBX2 DNMT3B ESR1 H4C11 H4C12 H4C2 H4C5 TFAP2A

Column: 41598_2023_Article_38197.pdf-1-NUP37
Genes (18): DNMT1 MDC1 MRTFA NDC1 NUP107 NUP155 NUP188 NUP205 NUP42 NUP43 PCGF2 PML PPARG RAE1 SCMH1 SMC6 SUZ12 THRA

Column: 41598_2023_Article_38197.pdf-2-XRCC4_CBX8
Genes (27): AAAS AURKA AURKB BIRC5 CBX4 CDCA8 CDKN2A CETN2 DAXX DNMT3A H4C8 H4C9 NCOR2 NFKB2 NOP58 NSMCE2 NUP62 NUP85 NUP93 PIAS4 SAE1 SEC13 SENP1 SMC3 TOP2A TRIM27 UBE2I

Column: 41598_2023_Article_38197.pdf-2-CDCA8
Genes (28): AURKB BIRC5 CBX2 CBX8 DNMT1 DNMT3A ESR1 HDAC1 HDAC4 IKBKE INCENP NDC1 NPM1 NUP107 NUP155 NUP188 NUP210 NUP37 NUP43 NUP85 NUP93 PCNA RAE1 SAE1 SEC13 SENP1 TOP2A TRIM28
